Paper: PMC13703781
Gene lists read by software from the paper's tables and supplementary files (Rummagene). Names were converted to human gene symbols, whatever the organism studied; row order is not kept.

Column: v1.xml-TABLE_2-Gene_Protein
Genes (36): ADAM12, ADHFE1, ARHGDIB, AZGP1, BLK, BTC, CACNB4, CASP3, CCND1, CXCL10, CXCR4, DPP8, FGF2, GDF15, HEBP1, HMGCR, LY86, MMEL1, MMP25, MYDGF, MYO3B, NPC1L1, OAT, PCSK9, PLAT, S100A12, S100A8, S100A9, S100B, SERPINE2, SLAMF1, SPP1, TEK, TRIB3, VEGFA, VWA1

Column: v1.xml-TABLE_4-Gene_Protein
Genes (35): ADAM12, ADHFE1, ARHGDIB, AZGP1, BLK, BTC, CACNB4, CASP3, CCND1, CXCR4, DPP8, FGF2, GDF15, HEBP1, HMGCR, LY86, MMEL1, MMP25, MYDGF, MYO3B, NPC1L1, OAT, PCSK9, PLAT, S100A12, S100A8, S100A9, S100B, SERPINE2, SLAMF1, SPP1, TEK, TRIB3, VEGFA, VWA1
